Paper: PMC5805516
Source: Rummagene, which extracts columns of genes from supplementary tables. Genes are given as human symbols even where the study used another organism, and not in the table's order.

Column: oncotarget-09-6800-s002.xlsx-Supplemental_files_2-geneA
Genes (9): CDC20, MAD2L1, CDK1, PLK1, H2BC12, CENPE, KIF2C, CENPA, CCNB1

Column: oncotarget-09-6800-s002.xlsx-Supplemental_files_2-geneB
Genes (9): MAD2L1, CCNA2, CENPE, H2BC12, CCNB1, KIF2C, PLK1, CENPA, CDC20
